Paper: PMC6079536
Gene lists read by software from the paper's tables and supplementary files (Rummagene). Names were converted to human gene symbols, whatever the organism studied; row order is not kept.

Column: EMMM-10-e8741-s003.docx-0-Table_EV1_Candidate_biomarkers_selected_for_analysis_in_stage_I_2
Caption: with manually curated additional information from the literature. The selected molecules are listed in **Table EV1**  Table EV1  Click here for additional data file
Genes (21): MMP9 VTN SPARC IGFBP5 IGFBP2 STS MMP12 FN1 PF4 THBS2 MMP7 VEGFA MMP3 PLG TIMP1 FGF2 MMP13 MMP2 TIMP2 CCN3 IGFBP4

Column: EMMM-10-e8741-s005.docx-0-Stroma-related_molecules
Caption: distribution of the twelve molecules in the second cohort of patients is shown in **Table EV3**  Table EV3  Click here for additional data file
Genes (8): TIMP1 CCN2 FN1 MMP7 IGFBP2 THBS2 CCN1 PLG
